Source: Rummagene, which extracts columns of genes from supplementary tables. Genes are given as human symbols even where the study used another organism, and not in the table's order.

Genes (749): ABCA1, ABHD17B, ACAP2, ACKR4, ACTN2, ADPGK, ADRA2B, AGTR1, AGXT, AHCTF1, AHNAK2, AKAP17A, AKR1D1, ALAS1, ALKAL2, ALPG, ALPP, ALYREF, AMACR, ANKRD33B, ANXA3, AOC2, AP1S3, AQP3, ARC, ARHGAP26, ARHGAP42, ARHGEF3, ARID3B, ARID4A, ARL4D, ART3, ATAD2B, ATF3, ATG14, ATOSA, ATP11B, ATP1B2, ATP8A1, AVPI1, B3GNT2, B3GNT4, BAMBI, BAZ1A, BBS5, BCAS1, BCAS2, BCL2L2-PABPN1, BECN2, BHLHE22, BIK, BMP2, BORA, BPGM, BRD2, BUD31, BZW2, C13orf42, C1orf115, C1orf52, C21orf91, C3orf80, C6orf141, C8orf33, CA2, CABP7, CAPNS2, CBX4, CCDC148, CCDC59, CCK, CCL20, CCL26, CCN3, CCNA1, CCNE1, CCNJ, CCNP, CCNT2, CD24, CD55, CD81, CD83, CD9, CD96, CDH6, CDKN2AIP, CDS1, CFAP20, CGN, CHD1, CHORDC1, CLDN1, CLDN14, CLEC17A, CLK1, CLP1, CNNM4, CNTNAP2, COL21A1, COL6A1, COLEC12, CPA3, CPEB2, CPEB4, CPHXL, CPHXL2, CRHBP, CRLF3, CRY1, CSF3, CSRP2, CTAGE15, CTAGE9, CTH, CTR9, CWC15, CXADR, CYB5R4, CYP1A1, DAAM1, DBR1, DCAF4L1, DCLK2, DDIAS, DDIT4L, DDX10, DDX3X, DDX43, DEFB103A, DEFB103B, DENND2C, DHX8, DIPK2A, DIRAS3, DIS3, DKK2, DLL1, DNAH7, DNAJA1, DNAJB1, DNAJC25, DNER, DNM3, DNTT, DNTTIP2, DOP1A, DPPA3, DTNA, DUSP12, DUSP8, DUXA, DUXB, DYNAP, DYNC2H1, DYNLL2, EAF1, EAF2, ECD, EGR1, EGR2, EGR3, EIF1, EIF4A3, ELAPOR2, ELAVL2, ELAVL3, ELF1, ELOA, ELOF1, ELOVL4, ELOVL7, EML5, ENAH, ENAM, ENTREP1, EOMES, EPHA5, ESRP1, EXOSC10, F2RL1, FAM107B, FAM133B, FAM13B, FAM167A, FAM222A, FAM241A, FAM32A, FAM53C, FAM81B, FAM90A1, FASTKD5, FAT3, FAXC, FBXL12, FBXO33, FBXO6, FGD4, FGD6, FGFR3, FLRT3, FNBP4, FOS, FOSB, FOXA1, FOXD3, FOXI3, FRAT2, FRG2, FRG2B, FRG2C, FRS2, FZD7, GALNTL6, GAPT, GBP6, GCC1, GCH1, GCLC, GCNT3, GEM, GFOD1, GLA, GLMN, GNRH1, GOLGB1, GPAT3, GPBAR1, GPC5, GPR137C, GPR68, GPR75, GPRIN3, GRAMD1C, GRHL1, GTF2B, GTF2F1, H1-6, H2AC20, H2AZ1, H2BC11, H2BC12, H2BC17, H2BC18, H2BC21, H2BC5, H3Y1, H3Y2, H4C8, HAND2, HBA1, HBA2, HBEGF, HBP1, HERC5, HES2, HEXIM1, HEY1, HEY2, HGF, HIC2, HIPK3, HJV, HNRNPCL1, HNRNPCL2, HNRNPCL3, HNRNPCL4, HNRNPF, HOOK1, HOXB6, HPSE, HSPA1A, HSPA1B, HSPA2, HSPA6, HSPA8, HSPB1, HSPB3, HSPH1, HYCC2, ICAM1, ID2, IER2, IFRD1, IGFBP3, IMPG2, INA, INO80C, INO80D, INSM1, IQGAP3, IRF7, ISOC1, ITGA8, KATNA1, KBTBD8, KCNK10, KCNK5, KCNMB4, KCTD12, KDM4E, KDM4F, KDM5A, KDM5B, KHDC1L, KIAA0040, KIF21A, KIF5C, KITLG, KL, KLF17, KLF18, KLF3, KLF4, KLF5, KLHL11, KLHL14, KLHL15, KLHL21, KLHL24, KPNA2, KRT6A, LACC1, LBH, LEKR1, LEUTX, LGMN, LIPF, LIPG, LMNB1, LMO4, LRIG1, LRRC4, LRRC8B, LSG1, MAD2L1BP, MAFA, MAFB, MAGEA11, MAN1A1, MAP2, MAP3K21, MARCHF5, MARCHF8, MAS1, MBD3L2, MBD3L2B, MBD3L3, MBD3L4, MBD3L5, MBIP, MED10, MED12L, MED26, MED6, MEI4, METTL21A, MFSD11, MFSD2A, MISP, MIXL1, MLF1, MOSPD1, MOV10L1, MPZL3, MRAP2, MREG, MRGPRX3, MT1G, MXD1, MYB, MYBPC1, MYCT1, MYH3, MYL11, MYLIP, MYLK3, MYOD1, NANS, NEFH, NEFM, NEURL1B, NEUROG2, NFKBIB, NFYA, NGDN, NKD1, NLRP4, NOAZFP, NOLC1, NOP58, NR4A1, NRARP, NRBF2, NRDE2, NT5C1B, NT5C1B-RDH14, NUDT10, NUDT11, NUDT4, NUDT4B, NUFIP1, NXF1, ODC1, OR2B6, OSBPL8, OSR2, OVOL1, OXSR1, P2RY1, PABPN1, PANX2, PAPOLG, PAQR8, PARD6B, PCDH9, PCDHA1, PDGFRA, PDRG1, PDSS1, PDZD2, PDZK1, PEG10, PELI1, PELI2, PHLPP1, PIM1, PIM3, PITX1, PKD1L3, PKIB, PKN2, PLEKHA5, PLK2, PLPPR5, PMAIP1, PNLIPRP3, PNO1, PNP, PNPLA8, POU3F1, PPFIBP2, PPM1B, PPP1R14C, PPP1R15A, PPP1R3A, PPP1R9A, PPTC7, PRAMEF1, PRAMEF10, PRAMEF11, PRAMEF12, PRAMEF13, PRAMEF14, PRAMEF15, PRAMEF17, PRAMEF18, PRAMEF19, PRAMEF2, PRAMEF20, PRAMEF25, PRAMEF26, PRAMEF27, PRAMEF33, PRAMEF4, PRAMEF5, PRAMEF6, PRAMEF7, PRAMEF8, PRAMEF9, PRKAR2B, PRPF18, PRR20A, PRR20B, PRR20C, PRR20D, PRR20E, PRR20G, PRR23D1, PRR23D2, PRR4, PRRG4, PRSS12, PRSS58, PSPC1, PSPN, PTGER3, PTP4A1, PTP4A3, PTPRR, PYGM, RAB11FIP1, RAB39B, RAI2, RAPGEF2, RASD1, RASL11A, RASL11B, RBBP5, RBBP6, RBM24, RBM47, RBP7, RC3H1, RCL1, RCOR1, RCSD1, RDH10, REC114, RFK, RFPL1, RFPL2, RFPL3, RFPL4A, RFPL4AL1, RFPL4B, RFX8, RGCC, RGS16, RGS2, RHOBTB1, RHPN2, RIMS2, RIN1, RIPK4, RMND5A, RND1, RND3, RNF122, RNF125, RNF138, RNF152, RNF19B, RNF38, RNGTT, RRAD, RRN3, RSRC2, RSRP1, RTN4R, RYBP, SAMD8, SAP18, SAT1, SBNO1, SCAF4, SCIN, SCML1, SDC2, SDE2, SEC61A2, SERINC5, SERTAD1, SFT2D2, SGK1, SGPP1, SH3GL2, SHLD3, SIAH1, SIPA1L2, SIRT1, SIRT7, SLC10A4, SLC16A10, SLC25A25, SLC25A33, SLC25A44, SLC2A14, SLC2A3, SLC34A2, SLC38A11, SLC3A1, SLC45A2, SLIT2, SLU7, SNAI1, SNIP1, SOBP, SOCS2, SOX4, SOX9, SP5, SPINT1, SPTY2D1, SRP19, SRRT, SRSF12, SRSF8, SSU72L1, SSU72L2, SSU72L3, SSU72L4, SSU72L5, SSU72L6, STK3, STK33, STX3, SYNJ1, SYT14, TAF11L10, TAF11L11, TAF11L12, TAF11L13, TAF11L14, TAF11L2, TAF11L3, TAF11L4, TAF11L5, TAF11L6, TAF11L7, TAF11L8, TAF11L9, TAF13, TAF3, TAF4B, TAF5, TBPL1, TBX4, TC2N, TDRD3, TENT5B, TENT5C, TES, TESK2, TEX15, TFAP2C, TFB2M, TFCP2L1, TFIP11, TFRC, THEMIS, THSD7A, TINCR, TLE1, TLL1, TMEM131L, TMEM185A, TMEM74, TMEM81, TMPRSS11B, TNFAIP6, TNIK, TP53BP2, TPBG, TPD52, TPPP, TPRX1, TPRX2, TRAPPC6B, TRIB1, TRIM23, TRIM36, TRIM43, TRIM43B, TRIM48, TRIM49, TRIM49B, TRIM49C, TRIM49D1, TRIM49D2, TRIM51, TRIM51G, TRIM60, TRIM64, TRIM64B, TRIM64C, TRIM71, TRPC5OS, TRPC6, TRPM1, TSC1, TSC22D2, TSPAN13, TUFT1, TXLNG, TYW1B, U2AF2, UBTFL1, UGT2B11, UGT3A1, ULBP3, UNC80, USP17L1, USP17L2, USP17L3, USP17L4, USP17L7, USP17L8, USP29, USP38, USP43, UTS2, UTS2B, VAV3, VCPKMT, VGF, VGLL2, VMO1, WDR47, WHRN, WNT11, WNT16, XIRP1, YARS2, YPEL5, YRDC, YTHDC1, ZBTB10, ZC3H11D, ZCCHC10, ZCCHC8, ZFAND2A, ZFAND5, ZFYVE1, ZIM3, ZMYM5, ZNF14, ZNF214, ZNF217, ZNF263, ZNF267, ZNF280A, ZNF296, ZNF354A, ZNF365, ZNF408, ZNF468, ZNF551, ZNF574, ZNF578, ZNF596, ZNF622, ZNF654, ZNF679, ZNF705A, ZNF705B, ZNF705D, ZNF705G, ZNF721, ZNF735, ZNF738, ZNF845, ZNF878, ZNF92, ZNHIT6, ZSCAN4, ZSCAN5A, ZSCAN5B, ZSCAN5C
Column: NIHMS1542960-supplement-2.xlsx-Sheet1-Unnamed_1
Caption: change (log2 fold-change > 1.0) 24 h after beginning a 4-h pulse of DUX4 (**Table S1**)

Genes (742): ABCA1, ABHD17B, ACAP2, ACKR4, ACTN2, ADPGK, ADRA2B, AGTR1, AGXT, AHCTF1, AHNAK2, AKAP17A, AKR1D1, ALAS1, ALKAL2, ALPG, ALPP, ALYREF, AMACR, ANKRD33B, ANXA3, AOC2, AP1S3, AQP3, ARC, ARHGAP26, ARHGAP42, ARHGEF3, ARID3B, ARID4A, ARL4D, ART3, ATAD2B, ATF3, ATG14, ATOSA, ATP11B, ATP1B2, ATP8A1, AVPI1, B3GNT2, B3GNT4, BAMBI, BAZ1A, BBS5, BCAS1, BCAS2, BCL2L2-PABPN1, BECN2, BHLHE22, BIK, BMP2, BORA, BPGM, BRD2, BUD31, BZW2, C13orf42, C1orf115, C1orf52, C21orf91, C3orf80, C6orf141, C8orf33, CA2, CABP7, CAPNS2, CBX4, CCDC148, CCDC59, CCK, CCL20, CCL26, CCNA1, CCNE1, CCNJ, CCNP, CCNT2, CD24, CD55, CD81, CD83, CD9, CD96, CDH6, CDKN2AIP, CDS1, CFAP20, CGN, CHD1, CHORDC1, CLDN1, CLDN14, CLEC17A, CLK1, CLP1, CNNM4, CNTNAP2, COL21A1, COL6A1, COLEC12, CPA3, CPEB2, CPEB4, CPHXL, CRHBP, CRLF3, CRY1, CSF3, CSRP2, CTAGE15, CTAGE4, CTAGE8, CTAGE9, CTH, CTR9, CWC15, CXADR, CYB5R4, CYP1A1, DAAM1, DBR1, DCAF4L1, DCLK2, DDIAS, DDIT4L, DDX10, DDX3X, DDX43, DEFB103A, DEFB103B, DENND2C, DHX8, DIPK2A, DIRAS3, DIS3, DKK2, DLL1, DNAH7, DNAJA1, DNAJB1, DNAJC25, DNER, DNM3, DNTT, DNTTIP2, DOP1A, DPPA3, DTNA, DUSP12, DUSP8, DUXA, DUXB, DYNAP, DYNC2H1, DYNLL2, EAF1, EAF2, ECD, EGR1, EGR2, EGR3, EIF1, EIF4A3, ELAPOR2, ELAVL2, ELAVL3, ELF1, ELOA, ELOF1, ELOVL4, ELOVL7, EML5, ENAH, ENAM, ENTREP1, EOMES, EPHA5, ESRP1, EXOSC10, F2RL1, FAM107B, FAM133B, FAM13B, FAM167A, FAM222A, FAM241A, FAM32A, FAM53C, FAM81B, FAM90A1, FAM90A10, FAM90A14, FAM90A22, FAM90A23, FAM90A7, FAM90A8, FAM90A9, FASTKD5, FAT3, FAXC, FBXL12, FBXO33, FBXO6, FGD4, FGD6, FGFR3, FLRT3, FNBP4, FOS, FOSB, FOXA1, FOXD3, FOXI3, FRAT2, FRG2, FRG2B, FRG2C, FRS2, FZD7, GALNTL6, GAPT, GBP6, GCC1, GCH1, GCLC, GCNT3, GEM, GFOD1, GLA, GLMN, GNRH1, GOLGB1, GPAT3, GPBAR1, GPC5, GPR137C, GPR68, GPR75, GPRIN3, GRAMD1C, GRHL1, GTF2B, GTF2F1, H1-6, H2AC18, H2AC19, H2AC20, H2AZ1, H2BC11, H2BC12, H2BC17, H2BC18, H2BC21, H2BC5, H4C8, HAND2, HBA1, HBA2, HBEGF, HBP1, HERC5, HES2, HEXIM1, HEY1, HEY2, HGF, HIC2, HIPK3, HJV, HNRNPCL1, HNRNPCL2, HNRNPCL3, HNRNPCL4, HNRNPF, HOOK1, HOXB6, HPSE, HSPA1A, HSPA1B, HSPA2, HSPA6, HSPA8, HSPB1, HSPB3, HSPH1, HYCC2, ICAM1, ID2, IER2, IFRD1, IGFBP3, IMPG2, INA, INO80C, INO80D, INSM1, IQGAP3, IRF7, ISOC1, ITGA8, KATNA1, KBTBD8, KCNK10, KCNK5, KCNMB4, KCTD12, KDM4E, KDM4F, KDM5A, KDM5B, KHDC1L, KIAA0040, KIF21A, KIF5C, KITLG, KL, KLF17, KLF18, KLF3, KLF4, KLF5, KLHL11, KLHL14, KLHL15, KLHL21, KLHL24, KPNA2, KRT6A, LACC1, LBH, LEKR1, LEUTX, LGMN, LIPF, LIPG, LMNB1, LMO4, LRIG1, LRRC4, LRRC8B, LSG1, MAD2L1BP, MAFA, MAFB, MAGEA11, MAN1A1, MAP2, MAP3K21, MARCHF5, MARCHF8, MAS1, MBD3L2, MBD3L3, MBD3L4, MBD3L5, MBIP, MED10, MED12L, MED26, MED6, MEI4, METTL21A, METTL9, MFSD11, MFSD2A, MISP, MIXL1, MLF1, MOSPD1, MOV10L1, MPZL3, MRAP2, MREG, MRGPRX3, MT1G, MXD1, MYB, MYBPC1, MYCT1, MYH3, MYL11, MYLIP, MYLK3, MYOD1, NANS, NEFH, NEFM, NEURL1B, NEUROG2, NFKBIB, NFYA, NGDN, NKD1, NLRP4, NOAZFP, NOLC1, NOP58, NR4A1, NRARP, NRBF2, NRDE2, NT5C1B, NT5C1B-RDH14, NUDT10, NUDT11, NUDT4, NUDT4B, NUFIP1, NXF1, ODC1, OR2B6, OSBPL8, OSR2, OVOL1, OXSR1, P2RY1, PABPN1, PANX2, PAPOLG, PAQR8, PARD6B, PCDH9, PCDHA1, PDGFRA, PDRG1, PDSS1, PDZD2, PDZK1, PEG10, PELI1, PELI2, PHLPP1, PIM1, PIM3, PITX1, PKD1L3, PKIB, PKN2, PLEKHA5, PLK2, PLPPR5, PMAIP1, PNLIPRP3, PNO1, PNP, PNPLA8, POU3F1, PPFIBP2, PPM1B, PPP1R14C, PPP1R15A, PPP1R3A, PPP1R9A, PPTC7, PRAMEF1, PRAMEF10, PRAMEF11, PRAMEF12, PRAMEF13, PRAMEF14, PRAMEF15, PRAMEF17, PRAMEF18, PRAMEF19, PRAMEF2, PRAMEF20, PRAMEF25, PRAMEF26, PRAMEF27, PRAMEF33, PRAMEF4, PRAMEF5, PRAMEF6, PRAMEF7, PRAMEF8, PRAMEF9, PRKAR2B, PRPF18, PRR20A, PRR20B, PRR20C, PRR20D, PRR20E, PRR23D1, PRR23D2, PRR4, PRRG4, PRSS12, PRSS58, PSPC1, PSPN, PTGER3, PTP4A1, PTP4A3, PTPRR, PYGM, RAB11FIP1, RAB39B, RAI2, RAPGEF2, RASD1, RASL11A, RASL11B, RBBP5, RBBP6, RBM24, RBM47, RBP7, RC3H1, RCL1, RCOR1, RCSD1, RDH10, REC114, RFK, RFPL1, RFPL2, RFPL3, RFPL4A, RFPL4AL1, RFPL4B, RFX8, RGCC, RGS16, RGS2, RHOBTB1, RHPN2, RIMS2, RIN1, RIPK4, RMND5A, RND1, RND3, RNF122, RNF125, RNF138, RNF152, RNF19B, RNF38, RNGTT, RRAD, RRN3, RSRC2, RSRP1, RTN4R, RYBP, SAMD8, SAP18, SAT1, SBNO1, SCAF4, SCIN, SCML1, SDC2, SDE2, SEC61A2, SERINC5, SERTAD1, SFT2D2, SGK1, SGPP1, SH3GL2, SHLD3, SIAH1, SIPA1L2, SIRT1, SIRT7, SLC10A4, SLC16A10, SLC25A25, SLC25A33, SLC25A44, SLC2A14, SLC2A3, SLC34A2, SLC38A11, SLC3A1, SLC45A2, SLIT2, SLU7, SNAI1, SNIP1, SOBP, SOCS2, SOX4, SOX9, SP5, SPINT1, SPTY2D1, SRP19, SRRT, SRSF12, SRSF8, SSU72L1, SSU72L2, SSU72L3, SSU72L4, SSU72L5, SSU72L6, STK3, STK33, STX3, SYNJ1, SYT14, TAF13, TAF3, TAF4B, TAF5, TBPL1, TBX4, TC2N, TDRD3, TENT5B, TENT5C, TES, TESK2, TEX15, TFAP2C, TFB2M, TFCP2L1, TFIP11, TFRC, THEMIS, THSD7A, TINCR, TLE1, TLL1, TMEM131L, TMEM185A, TMEM74, TMEM81, TMPRSS11B, TNFAIP6, TNIK, TP53BP2, TPBG, TPD52, TPPP, TPRX1, TPRX2, TRAPPC6B, TRIB1, TRIM23, TRIM36, TRIM43, TRIM43B, TRIM48, TRIM49, TRIM49B, TRIM49C, TRIM49D1, TRIM49D2, TRIM51, TRIM51G, TRIM60, TRIM64, TRIM64B, TRIM64C, TRIM71, TRPC5OS, TRPC6, TRPM1, TSC1, TSC22D2, TSPAN13, TUFT1, TXLNG, TYW1B, U2AF2, UBTFL1, UGT2B11, UGT3A1, ULBP3, UNC80, USP17L1, USP17L2, USP17L3, USP17L4, USP17L7, USP17L8, USP29, USP38, USP43, UTS2, UTS2B, VAV3, VCPKMT, VGF, VGLL2, VMO1, WDR47, WHRN, WNT11, WNT16, XIRP1, YARS2, YPEL5, YRDC, YTHDC1, ZBTB10, ZC3H11D, ZCCHC10, ZCCHC8, ZFAND2A, ZFAND5, ZFYVE1, ZIM3, ZMYM5, ZNF14, ZNF214, ZNF217, ZNF263, ZNF267, ZNF280A, ZNF296, ZNF354A, ZNF365, ZNF408, ZNF468, ZNF551, ZNF574, ZNF578, ZNF596, ZNF622, ZNF654, ZNF679, ZNF705A, ZNF705B, ZNF705D, ZNF705G, ZNF721, ZNF735, ZNF738, ZNF845, ZNF878, ZNF92, ZNHIT6, ZSCAN4, ZSCAN5A, ZSCAN5B, ZSCAN5C
Column: NIHMS1542960-supplement-2.xlsx-Sheet1-Unnamed_9
Caption: change (log2 fold-change > 1.0) 24 h after beginning a 4-h pulse of DUX4 (**Table S1**)

Paper: PMC6886682
